Paper: PMC12810574
Gene lists read by software from the paper's tables and supplementary files (Rummagene). Names were converted to human gene symbols, whatever the organism studied; row order is not kept.

Column: main.nxml-Table_2-Nearest_genes3
Genes (10): UCKL1, EXOC2, SLC25A17, OPRK1, XYLT1, TLCD2, PDE1A, STIM2, RBFOX2, PAX7

Column: mmc1.docx-4-Genes
Genes (190): PNN, PDS5A, ZMYND8, VEGFA, HSPB8, DNMT3A, STX2, SLC5A6, GBP1, STRBP, ZC3H11D, LRRN1, RAD51AP1, ERCC6L2, CETP, SSB, CCDC186, CCDC18, KLHDC7A, SKI, ZGRF1, SP3, RASA3, ACSM4, WWP1, SMG1, MAP4K3, CEP170, SYNM, TFDP2, CPPED1, WASHC4, PCNT, ZNF236, CD74, PHAX, PIKFYVE, ARID4A, ZDBF2, TMF1, KAT6B, TRDN, EAF2, CCDC66, PSIP1, AKAP17A, DYNC2I1, AHCTF1, PHF3, CLK4, APPL1, ZMYM2, ABHD17C, CCNC, GOLGA1, CUL3, DUSP15, CWC27, NEDD4, TRAPPC8, NKTR, RPGR, HOOK3, MAPK8, WWC2, TSC22D4, RPAP3, PHKB, SMC4, DST, RSF1, ANK3, IQUB, ZBED4, ZC3H7A, POT1, RTTN, CCDC91, TM6SF1, LYST, ANKRD26, CEP290, DZIP1, POPDC2, MSTN, GCC2, PCMTD1, RTEL1, FAM217B, NAV2, RPGRIP1L, PRPF38B, RBBP6, TAF3, BOD1L1, ARL5B, ST8SIA6, GSG1L2, DEK, ANK2, GPCPD1, USP15, PNISR, SLC1A1, ITSN1, THOC2, HACD1, LYAR, MTMR7, USP8, RB1CC1, KMT2C, SLC4A4, ALOX5AP, TRANK1, C10orf71, SETBP1, ZNF292, GRK7, PIBF1, SFSWAP, EIF5B, GKAP1, SENP6, BTAF1, FAM133B, DNAJC12, PPIG, PLCB1, LINS1, CERS6, MARK1, MTF2, TRIM2, LIG4, CCPG1, REV3L, KDM3A, CTTNBP2, KLF11, PCF11, CDC16, CHRNA5, GJB6, PRP4K, PRDM2, F5, MORC4, DENND3, ELOVL1, PCM1, DIAPH2, PMS1, TMEM140, MAK, TDRD3, MPHOSPH9, GID8, ZBTB38, ALK, SATB1, SPDL1, LRRFIP1, CWC22, BRMS1L, FILIP1L, TEX9, RGS12, NPR3, PHF20L1, TINAG, PLCL2, HES1, CCDC93, NSUN7, BRWD1, RESF1, DDX10, CHD1, AGGF1, RBP1, ATXN7L1, ZC3H15, RBBP8, ZAR1L, DNAJC2, AGTPBP1, NIM1K, ZNF507, SPATA6
